Paper: PMC2797392
Source: Rummagene, which extracts columns of genes from supplementary tables. Genes are given as human symbols even where the study used another organism, and not in the table's order.

Column: pone.0008583.s013.doc-0-Table_S9_Genes_with_changes_in_expression_after_exercise_challenge_post-exercise_baseline_in_the_EIB_group_relative_to_EIB-_group_Log2FC_1_P_0_05_4
Caption: group relative to the change in expression in the EIB− group (i.e. interaction effect, **Table S9**)  Genes with changes in expression after exercise challenge (post-exercise minus baseline) in the EIB+ group relative to EIB- group (Log2FC>1, P<0.05)(0.06 MB DOC)  Click here for additional data file
Genes (24): ADGRG1, BACE2, CD207, CDS1, CLCA1, CLCA2, CLU, CPA3, CST1, DRC9, FCGBP, GSTA2, KLK11, MUC5AC, PFN2, PROM1, SERPINB2, SPAG6, TFF3, TPPP3, TPSAB1, TPSB2, TSPAN13, TSPAN8

Column: pone.0008583.s010.doc-0-Table_S6_Genes_with_increased_expression_in_EIB_group_relative_to_EIB-_group_at_baseline_Log2FC_1_p_0_05_4
Caption: differences between the groups using the combined P value for the entire data set (**Tables S6**)  Genes with increased expression in EIB+ group relative to EIB- group at baseline (Log2FC>1, P<0.05)(0.04 MB DOC)  Click here for additional data file
Genes (11): AGR2, AQP3, CD24, CLC, CXCL5, GSN, SLPI, TFF3, TGM2, THBS1, TSPAN8

Column: pone.0008583.s011.doc-0-Table_S7_Genes_with_differential_expression_in_EIB_group_relative_to_EIB-_group_post_exercise_Log2FC_1_p_0_05_4
Caption: the groups using the combined P value for the entire data set (Tables S6, **S7**)  Genes with differential expression in EIB+ group relative to EIB- group post exercise (Log2FC>1, P<0.05)(0.13 MB DOC)  Click here for additional data file
Genes (77): ADGRG1, AGR2, ALOX15, AQP3, ATP2A3, AUTS2, C3, CCN2, CCR3, CD1C, CD207, CD24, CD69, CDH1, CDS1, CEACAM5, CEACAM6, CLC, CLCA1, CLCA2, CLDN3, CLU, CPA3, CRYZ, CST1, CYP4B1, DDR1, DNASE1L3, DRC9, EFHC1, ELF3, EPB41L4B, FCGBP, FXYD3, GALNT3, GSTA2, IGFBP7, KLK11, KRT18, KRT8, LBH, MSMB, MUC1, MUC5AC, NME5, PFN2, PROM1, PRSS23, RRAD, S100A14, SCNN1A, SELENBP1, SELENOP, SERPINB2, SERPINB3, SERPINB4, SERPINF1, SLC22A4, SLC44A4, SLC6A14, SLPI, SPAG6, SPTBN1, ST6GAL1, SYNE2, TACSTD2, TFF3, TGM2, THBS1, TMC5, TPPP3, TPSAB1, TPSB2, TSPAN1, TSPAN6, TSPAN8, WFDC2
